Paper: PMC8126862
Gene lists read by software from the paper's tables and supplementary files (Rummagene). Names were converted to human gene symbols, whatever the organism studied; row order is not kept.

Column: pnas.2024144118.sd03.xlsx-Supplementary3-Gene_Symbol
Genes (949): SLIRP, SFN, DPYSL2, DLST, SF3A3, RAC2, SPRR2D, EEF1A1, SIPA1L3, RAB11A, NEGR1, PSMB6, PPP1R12C, MRPS28, PTBP1, FEN1, RPS11, ARPC1B, GPX4, TPM2, SLC1A5, SNX9, ATP1A1, CYB5R3, ITPRID2, HNRNPAB, CIRSR, ACTB, ARHGAP4, FMNL2, RAB10, MYH11, MRPS7, RTN3, EEF1A2, DYNC1H1, ANP32E, RBM18, CEP290, S100A2, PCBP2, SIPA1L1, CAPZA1, GNA14, PDLIM7, COPA, IPO5, PLEC, PPP2R2A, PAIP2, TAF15, RAB15, RPL5, HMGN2, SRPK1, RPL13, CYC1, MRPS27, TRIM21, RPL7A, HNRNPH1, S100A6, RPLP0, CPM, NUDT1, RPS21, HP, MTDH, ITGB1, DSG1, PPP1R9B, EIF3F, SCRIB, KHDRBS1, DAZAP1, ARHGDIA, SNRPB, RPL14, PGAM5, BZW1, RPLP1, PLEKHG3, YWHAZ, SIK2, RAD23A, MAP1B, EIF5A, OTUD5, ANXA1, RCBTB1, RPL23, ARL6IP4, PRC1, MAGEA8, SRRM1, SNRPD3, CAPZA2, AP2A1, DDX5, S100A8, CWF19L2, RPSA, VIM, VCP, MYH10, TRIM28, SET, RPS19, GNAS, MIMS1, SEC31A, HNRNPF, CACTIN, DOCK7, PABPC1, GNB2, GAR1, ATP5F1B, PACSIN3, RSRC2, TRA2B, TNRC6B, RPL19, TPT1, PALLD, CD44, ALPL, TSLIG3A, YY1, LRCH3, TUBB6, IL1RN, ACTN4, KARS1, XRN2, COPB1, RPL10, RPS16, SORBS2, TXN, CD55, MDH2, SLC25A5, SLPI, KPNB1, MOV10, SEC23B, KGD4, MAT2A, RAB5C, RPL35, CHCHD3, DDX17, HSP90B1, ARPC5, SNRPD2, ERH, ACIN1, PAFAH1B1, DCD, TLN1, LSM14A, PPP2R1A, EFHD2, TRIM65, LGALS1, HNRNPR, PUF60, STEEP1, H2AC20, HNRNPH3, PSMD11, RAB1A, FSCN1, SRP68, OGDHL, GNG12, DDX6, LRRC59, COL8A1, FGA, ATXN2, RPL11, TAGLN2, DHX9, EPRS1, SPTAN1, PSIP1, EIF3G, DLD, MRPS23, G6PD, PPIG, CLINT1, C1QBP, LAMTOR5, TALDO1, FUS, TUBA1C, MMP11, CSNK2B, STIP1, S100A7, SPRR1B, TF, NAP1L1, EZR, PPL, MRPL11, GANAB, GRB2, C1orf35, UPF1, RPN2, PABPN1, RTF1, IGLL5, PPP6C, G3BP1, NME1, PLBD2, NEXN, CCT2, AP1G1, ATP5MC1, IMPDH2, MYL9, TXNDC5, ATP5IF1, RPL6, DSTN, S100A9, HSPA4, PTMA, HNRNPK, SLC25A1, RBBP4, HNRNPH2, SSB, CCN1, SNRPG, MAPRE1, SRP14, RBM25, PSME1, PRDX6, RPLP2, PALMD, RPL30, SCP2, SLC25A6, WDR1, TMSB4X, DST, CTNNB1, RPS27, ERAL1, LUC7L3, ABLIM3, TUBB4B, CAP1, HSPD1, FKBP4, FLNA, RNPS1, IGF2BP3, CACNA2D1, MATR3, H1-5, RPN1, PCNA, SPECC1L, PSMC3, RPL3, SNRNP70, SART1, NUP155, APOA1, ACLY, PDCD5, RPL8, GALNT2, GNAI1, KPNA2, DSG2, RPL12, PAWR, SLC16A1, ARCN1, CBX5, PSMC5, TUBA4B, DAP3, PRKDC, EIF3D, COX4I1, SQSTM1, PRPF8, EIF3L, RPL10A, PDLIM5, TWF2, RPS7, SAP30BP, UQCRC2, SF3B3, MARCKS, CPNE8, MT1X, MYL7, FLOT2, RANBP1, NEK6, TPM1, FMR1, CAD, MCM5, PEF1, YBX1, RBMS1, RHEB, CSRP2, AP2M1, RPS15A, CNOT1, AP1M1, RPL29, RPL26, VPS35, TMED4, PLS3, CHMP4B, EIF4A3, EDIL3, PPP2CA, MYH9, PPP2R5D, TRIO, HNRNPA1, PXDN, ILF3, RPL28, RPS20, FGG, MYH14, TRIM29, PDIA3, TARS1, SERPINA1, CDC42, H2BC18, IPO7, XRCC6, PPP1R12B, SDC2, BST2, GNB4, FXR1, PAK2, TECR, CANX, CD59, MTREX, ARPC4, RPS14, ARGLU1, RPS18, ZC3HAV1, RPL37A, ERP44, RPL37, EWSR1, TWF1, TIA1, EEF2, SRI, PSMD12, SVIL, DNAJC10, ANP32B, RPL32, TFRC, VAPA, HSPA5, ARPC2, RAI14, TAX1BP1, MSI2, ZRANB2, PRPF19, CCT5, TOP2B, SEC23A, CKB, DHX36, PKM, SERPINB4, DARS1, DYNLL1, ARPC1A, PDCD6IP, DSC2, NEU1, MMP2, UQCRH, AHNAK2, CAPN2, ANXA2, MYL6B, GNB1, DPF2, RPL24, HNRNPU, ABCF2, DDX46, ACTBL2, HNRNPA2B1, EIF4G1, MYO1B, CAPNS1, HNRNPA0, NNT, IDH2, SMARCC1, CNN2, KRT9, HDGF, CTTN, RBM39, SPTBN2, FAM120A, ZSCAN2, HNRNPC, YES1, ALYREF, RCC2, SERPINH1, TMCO1, TJP2, OLFML3, PRDX2, NUDT21, LRPPRC, CCT3, PLP2, PTGES3, EIF4E, PARP1, ATP6V1E1, DDR2, PRPF31, RIN2, TOP1, RPL13A, PKP1, SUB1, TFAM, ZSCAN18, YTHDC2, SCG5, RPS6, EDF1, TMA7, NSUN6, KIF2A, TPRN, RPS19BP1, C19orf53, HMGN3, PHB1, TTC28, YWHAQ, U2AF2, BASP1, NSUN2, HNRNPM, RPL21, RDX, SRP72, BTF3, SMTN, DHX30, FN1, PPP1CC, GAPDH, PRKCSH, ZC3H15, RPS27A, EEF1G, CLIC1, NAMPT, THRAP3, APOH, ILF2, C11orf58, DNAJA1, RPS28, RAB7A, TIAL1, KRT18, CLTC, CLTA, DSC1, CUL1, MACC1, GLIPR2, DDX41, COPB2, VCL, DBN1, IK, DDX1, RPL23A, EIF2S1, PSMD7, DHX15, XRCC5, CALCOCO2, KPNA3, RAB35, C3, RBM3, TOP2A, METTL13, MMADHC, GTF2I, SREK1, SEC13, FUBP3, RPL31, GNAI2, FARP1, FRG1, NDUFA5, RBM10, AKR1B1, UBAP2L, RPL7, HLTF, TMOD3, EIF4B, FGB, CAV1, CCT7, ATP6V1A, MPRIP, DDX3X, DSP, ANXA3, SNRNP200, MRPS34, CCDC124, SKP1, BANF1, ARL8A, MICAL3, PDCD6, CHD1, MRTO4, LMNA, RBMX, EIF4H, CTNND1, GLUD1, RPS3, MYO6, SLC3A2, SNAP23, MSN, ANXA5, DRG1, BSG, COPS6, SRRT, GPI, YWHAH, SYNCRIP, AIFM1, S100A11, CHLSN, NT5E, SYNE1, DPM1, RPL4, HNRNPD, ENAM, BUB3, DNAJB11, HMGA1, KRT6B, MVP, SEC61A1, TRIOBP, COXFA4, HADHB, RPS10, PKP3, PRDX1, GPC1, POF1B, EIF4A1, ABCF1, FKBP1A, LMNB1, MPHOSPH10, SERPINB2, PPP1CB, PFN1, RPS2, ARPC5L, RPS5, SRSF6, EIF3I, TCOF1, SAP18, RPS23, ACTR1A, CTPS1, PHGDH, IQGAP1, CAND1, NONO, PTMS, UBA1, SPECC1, DDX39A, MDH1, ARF3, BRD3, TNRC6A, ANP32A, MRPL12, DCLK2, DSG3, LMO7, CTSB, UBE2N, PPM1G, XPO1, MRPS9, SPTBN1, LIMA1, TIMP2, TPM3, SNRPE, COTL1, SNRPD1, CWC25, DPYSL4, PPP1R12A, UQCRQ, NQO1, CDH13, SLC25A3, VAPB, PI3, EIF5B, PPIB, PLS1, AKAP1, SMG1, MYL3, HSP90AA1, CWC22, FAM133B, ANXA8L1, RUVBL1, CCT4, HSPA8, RAN, BRD9, CCT6B, SEPTIN9, RPS24, EIF3H, MRPL47, CASP14, IVL, NCBP1, DEK, RPL15, BAG3, MYO1C, FLII, ACTR2, YWHAB, CPSF6, G3BP2, ALDH16A1, HNRNPUL2, RACGAP1, CNTNAP4, FOLR1, AHNAK, CAPRIN1, PDIA4, ABLIM1, DAPK3, PEG10, SSRP1, PSMD2, FARSB, TKT, SLC7A5, RPL34, HTRA1, ANPEP, RPL9, FDPS, KPRP, MYO18A, RPS3A, ATXN2L, HMGB3, COPE, BAG2, PDAP1, FLOT1, CAPZB, RPS25, PRDX3, LARP1, HMGN4, MYH7, A2M, RPL35A, RPL27A, RPS4X, ACTN1, HSPH1, UMPS, TRIP13, TJP1, SUPT16H, CCT8, RPL17, FLNB, ATP5PB, PCBP1, YWHAG, USP10, RBIS, SF3B1, NUFIP2, FARSA, UTS2, SF1, PRP4K, MYL6, SH3BGRL3, JUP, ARG1, TUFM, NOLC1, RPL18, RP9, LGALS3BP, S100A14, BCLAF1, SLC16A3, PRPF38B, NPM1, S100A10, SF3B5, SNRPA, CSDE1, TPI1, ARPC3, EIF3B, PPP1R18, OTUB1, HSPB1, EIF3M, YWHAE, TNPO1, TMOD2, PPP1CA, MYO1E, SF3B2, PDIA6, LANCL1, PPP2CB, SRSF1, STRAP, DNAJA2, CSTB, LDHA, IGF2BP1, GNAI3, TIMM50, MYO5A, RPS29, PUM2, HSPA9, PARK7, ATP5F1A, USP5, ACTR3, GSTP1, PSMA4, PPIA, P4HB, CORO1C, HMGB2, SRSF8, LUC7L2, CRIP2, MYL12A, LIMCH1, TCP1, UBTF, NPEPPS, GNL3, CFL1, SGTA, LSM4, LDHB, ELAVL1, PALM2AKAP2, SREK1IP1, SNW1, ALDOA, FHL3, CALD1, COL18A1, PABPC4, GNG5, CCNK, SFPQ, ZCCHC17, CGN, ATP5F1C, FAU, NKAP, PHF6, RPS8, BCAP31, SRSF7, DUT, PRPF40A, ACTA2, NOA1, ENO1, EMP3, PCBD1, DROSHA, RPL27, TUBB2A, EIF3E, CCT6A, SH2D4A, RPS13, LUZP1, RPL36A, HNRNPA3, TFG, ZNF185, DNAH5, HNRNPL, PHLDB2, HMGB1, ATAD3A, RPS12, CALML3, NUCLEOLIN, PRDX4, VDAC3, RPL38, TPM4, LGALS3, TUBB, FH, EEF1D, SRRM2, H1-4, SAR1A, CALU, HNRNPUL1, CSE1L, RPL22, CARM1, RPS15, RALY, SERBP1, WEE2, CALR, RNH1, CDKN2A, SMARCA5, PHF5A, EEF1B2, KDELR2, LRRFIP2, SRSF11, TUBA4A, FABP5, GPATCH8, EIF3CL, VDAC2, YTHDF1, FKBP8, HADHA, RBM17, HSP90AB1, TTC1, STOM, AHCY, SNRPF, RPS9, RTTN, RPL36, PGK1, EMD, BAG4, SEC24C, RCN2, PSMC1, CNBP, ZYX, SNRPC, SMARCA4, SRSF3, FHL2, SHMT2, CLTB, RPL26L1, FASN, EIF5, PRKRA, NACA, PA2G4, GLG1, MYO10, TMPO, YARS1, EIF2S3, LGALS8, PSMG3, NUDC, CHD3, LUC7L, RNMT, DDX21, RPL18A, KRT1, CMBL, HSPE1, PCMT1, HLF
